Gene lists read by software from the paper's tables and supplementary files (Rummagene). Names were converted to human gene symbols, whatever the organism studied; row order is not kept.

Genes (11): ARG1, ARG2, CRYBG1, DENND2B, MMP11, SDCBP, SLC44A1, SLC44A2, SLC44A3, SLC44A4, SLC44A5
Column: mmc1.docx-0-Sample_name1
Caption: Supplemental Material

Paper: PMC7587704
